Paper: PMC5231276
Gene lists read by software from the paper's tables and supplementary files (Rummagene). Names were converted to human gene symbols, whatever the organism studied; row order is not kept.

Column: pone.0169918.s010.xls-Sheet1-Locus
Caption: marginal significance (smallest p ~ 1×10−3) between CTLA4, HLA-DR, HLA-DQ, IL2RA, and INS loci (**S1 Table**)  Inter-loci interactions between T1D proxy SNPs with low p-values.(XLS)  Click here for additional data file
Genes (5): CTLA4, HLA-C, IL2RA, INS, PTPN22
